Paper: PMC12229712
Source: Rummagene, which extracts columns of genes from supplementary tables. Genes are given as human symbols even where the study used another organism, and not in the table's order.

Column: 41419_2025_7808_MOESM8_ESM.xlsx-Table_1-Unnamed_4
Genes (336): ACLY, ACTB, ACTBL2, ACTG1, ACTN1, ACTN4, ACTR2, ACTR3, ADRM1, ADSS2, AGBL2, ALB, ALDH16A1, ALDOA, ALDOC, ALOX5, ALOX5AP, ANPEP, ANXA1, ANXA11, ANXA3, ANXA4, ANXA5, ANXA6, ANXA7, APBB1IP, APEX1, APMAP, APOBR, APRT, ARG1, ARHGAP4, ARHGDIA, ARHGDIB, ARPC1B, ARPC2, ARPC3, ASCL1, ATP1A1, ATP5F1B, ATP5PF, ATP6V1A, ATP6V1B2, AZU1, BAG6, BAX, BICC1, BID, BPI, BST1, CAMP, CANX, CAP1, CAPG, CAPN1, CAPNS1, CAPZB, CAT, CBFB, CCT2, CD177, CDA, CEACAM1, CEACAM8, CFL1, CHI3L1, CHIT1, CKAP4, CLC, CLEC12A, CLIC1, CLTA, CLTC, CNN2, CORO1A, CORO1C, CPNE1, CPNE3, CRISP3, CSTB, CTSC, CTSG, CYB5R3, CYBB, CYRIB, DBNL, DEFA4, DHRS7, DNAJC13, DPP3, DPYSL2, DYNC1H1, DYSF, EEF1D, EEF1G, EEF2, EFHD2, EHD1, EIF3M, ELANE, ENO1, ENO2, EPX, ESD, EWSR1, FAM184A, FCN1, FERMT3, FGA, FLNA, FLOT1, FLOT2, G6PD, GANAB, GAPDH, GCA, GDI1, GDI2, GLIPR2, GMFG, GMIP, GNAI2, GNAI3, GNB1, GNB2, GPI, GPSM3, GRN, GSN, GSR, GSTP1, GYG1, GYS1, H1-2, H1-3, H1-4, H1-5, H3-7, H3C1, H4C1, HBA1, HBB, HBD, HDGF, HK3, HLA-A, HLA-B, HNRNPA1, HNRNPH2, HNRNPK, HNRNPL, HNRNPM, HNRNPU, HSP90AA1, HSP90AB1, HSP90B1, HSPA5, ICAM3, INTS6, IQGAP1, ITGA2B, ITGAM, ITGB2, KRT1, KRT10, KRT2, KRT9, LAMP1, LASP1, LBR, LCN2, LCP1, LDHA, LMNB1, LRG1, LSM3, LSP1, LTA4H, LTF, LYZ, MAP3K7, MAPRE1, MDH1, MGAM, MGAT5B, MMP8, MMP9, MNDA, MOGS, MPO, MSN, MTAP, MTMR9, MYH9, MYL6, MYO1F, NAMPT, NAPRT, NCF4, NCSTN, NFKB1, NIT2, NUTF2, ODAD2, OLFM4, OLR1, P4HB, PADI4, PAFAH1B2, PDCD6IP, PDIA3, PDIA6, PDXK, PFN1, PGAM1, PGD, PGK1, PGLYRP1, PGM1, PICALM, PIK3AP1, PIP4K2A, PKM, PLBD1, PLEC, PLEK, PLIN3, PML, PNP, POTEF, PPIA, PPM1F, PPP2R1A, PRDM1, PRDX5, PRDX6, PREP, PRG2, PRG3, PRKAR1A, PRSS57, PRTN3, PSMA1, PSMA2, PSMA3, PSMB2, PSMC1, PSMD2, PTMA, PTPN18, PTPN6, PTPRC, PTX3, PYCARD, PYGL, QPCT, RAB21, RAB27A, RAB31, RAB32, RAB44, RAB7A, RAB8B, RAC2, RAD23B, RBM8A, RETN, RFLNB, RHOG, RNASE2, RNASE3, RNASET2, RNH1, RNPEP, RPN2, S100A11, S100A12, S100A4, S100A8, S100A9, SCAMP2, SDCBP, SEC13, SEC31B, SERPINB1, SH3BGRL, SH3BGRL3, SH3BP1, SIGLEC9, SMCHD1, SPTAN1, SPTBN1, STBD1, STOM, STX7, STXBP2, SUSD4, SYK, TAGLN2, TALDO1, TARDBP, TCIRG1, TCN1, THEMIS2, TKT, TLN1, TMEM39A, TMSB4X, TOM1, TOR1AIP1, TPD52L2, TPI1, TPM1, TPM3, TPP1, TUBA4A, TUBB, TWF2, TYMP, UBA1, UGP2, UNC13D, UQCRH, VASP, VAT1, VCL, VCP, VIM, WDR1, XRCC6, YWHAB, YWHAZ, ZDHHC18, ZFP1, ZMYM1, ZNF281

Column: 41419_2025_7808_MOESM8_ESM.xlsx-Table_2-Unnamed_4
Genes (428): ABHD13, ACSL1, ACTA1, ACTB, ACTBL2, ACTC1, ACTN1, ACTN4, ACTR2, ACTR3, ADD3, ADSS2, AGTRAP, AIF1, AK2, ALAD, ALDH16A1, ALDOA, ALDOC, ALOX15, ALOX5, ANP32A, ANP32B, ANP32E, ANXA1, ANXA11, ANXA3, ANXA4, ANXA5, ANXA6, APBA2, APEH, APEX1, APMAP, APOBR, APRT, ARG1, ARHGAP1, ARHGDIA, ARHGDIB, ARHGEF1, ARPC1B, ARPC2, ARPC3, ARPC5, ATG3, ATP2A3, ATP5F1A, ATP5F1B, ATP6V1B2, AZU1, B2M, BAIAP2L2, BAP1, BASP1, BID, BIN2, BPI, C19orf38, C20orf202, CAMP, CANX, CAP1, CAPG, CAPN1, CAPNS1, CAPZA1, CAPZA2, CAPZB, CAST, CAT, CCDC88B, CCNI2, CCT2, CCT8, CDA, CEACAM1, CEACAM5, CEACAM8, CFAP46, CFL1, CFP, CHI3L1, CHIT1, CLC, CLIC1, CLTC, CNDP2, CNN2, COLGALT2, COPZ1, CORO1A, COX5A, COX5B, CPNE3, CPPED1, CRISP3, CRKL, CS, CSTA, CSTB, CTSG, CTSZ, CYBB, CYRIB, DBI, DBNL, DDX39B, DEFA1, DEFA3, DNAI1, DOK3, DPP3, DPYS, DSTN, DYNC1I2, DYSF, EEF1D, EEF1G, EFHD2, EHD1, ELANE, ENO1, EPX, ERO1A, ERP44, ESD, EXOC6, EZR, FABP5, FCGR3A, FCN1, FERMT3, FGB, FLNA, FLOT2, FYN, G6PD, GANAB, GAPDH, GBE1, GCA, GDI1, GDI2, GIT2, GLIPR2, GLRX, GMFG, GNAI2, GNB1, GNB2, GNG2, GPI, GRB2, GRK6, GRN, GSN, GSR, GSS, GSTO1, GSTP1, GYG1, GYS1, H1-0, H1-4, H1-5, H4C1, HBA1, HBB, HCLS1, HK3, HMGA1, HMGN2, HNRNPA1, HNRNPA3, HNRNPC, HNRNPK, HNRNPL, HNRNPM, HNRNPU, HOXD12, HP, HS1BP3, HSD17B10, HSD17B11, HSP90AA1, HSP90AB1, HSP90B1, HSPA5, HSPA8, HSPD1, ICAM3, IDH1, ILF3, INPP5D, IQGAP1, IST1, ITGAL, ITGAM, ITGAX, ITGB2, KRABD2, KRT1, KRT10, KRT2, KRT9, LAMB1, LAMP2, LAMTOR1, LASP1, LBR, LCN2, LCP1, LDHA, LILRB2, LMNB1, LMTK1, LRRFIP1, LSM3, LSM5, LSM8, LSP1, LTA4H, LTF, LYN, LYZ, MAPK14, MAPRE1, MBP, MCM4, ME2, MED17, MEX3B, MGAM, MICAL1, MIF, MMP8, MMP9, MNDA, MOGS, MPO, MRO, MSN, MVP, MYADM, MYH10, MYH11, MYH9, MYL6, MYO1F, NAE1, NAGK, NAMPT, NAPRT, NCF4, NHERF1, NONO, NUDT5, OLFM4, OLR1, OSTF1, P4HB, PACSIN2, PADI4, PAFAH1B2, PARK7, PCMT1, PDCD6IP, PDIA3, PDIA6, PDLIM1, PDXK, PELO, PFDN4, PFN1, PGAM1, PGD, PGK1, PGLYRP1, PGM1, PGM2, PKM, PLAC8, PLBD1, PLIN3, PNP, PPIA, PPP1CA, PPP1CB, PPP6C, PRDX5, PRDX6, PRG2, PRG3, PRKAR1A, PRKCB, PRKCSH, PRSS57, PRTN3, PSAP, PSMA2, PSMA3, PSMA4, PSMB4, PSMC2, PSMC3, PSTPIP1, PTMA, PTPN6, PTPRC, PTPRJ, PTPRN2, PYGL, RAB21, RAB32, RAB3D, RAB44, RAB7A, RAC2, RAD21, RAP1B, RBM46, RETN, RHOG, RIMS2, RNASE2, RNASE3, RNH1, RNPEP, ROCK1, RPN1, RPS18, RTN4, S100A11, S100A12, S100A4, S100A8, S100A9, SASH3, SDCBP, SDF2L1, SEC23A, SERPINB1, SERPINB10, SF3B3, SFPQ, SH3BGRL3, SIL1, SKAP2, SLC25A5, SLC2A3, SLC4A1, SMCHD1, SMDT1, SND1, SNRPF, SPATA31E1, SPN, SPNS3, SPTA1, SPTAN1, SPTBN1, SRI, SRSF1, SRSF3, STAT3, STK11IP, STOM, STX7, STXBP2, TALDO1, TCN1, TFG, THRAP3, TKT, TLN1, TMOD3, TMSB4X, TMX4, TNFAIP8, TOM1, TOP2A, TOR1AIP1, TPD52L2, TPI1, TPM3, TPM4, TPP1, TRIM47, TSN, TTC24, TTC38, TTLL7, TUBA4A, TUBB, TUBB8, TWF2, TXNL1, UBA1, UBAC1, UBE2K, UGP2, UGT1A1, UNC13C, UNC13D, USP15, USP5, VASP, VAT1, VCL, VCP, VIM, VNN1, VNN2, VPS35, VRK1, WAS, WDR1, WIPF1, XPOT, YWHAB, YWHAG, YWHAH, YWHAQ, YWHAZ, ZNF747, ZSCAN10, ZYX
